Paper: PMC6722185
Source: Rummagene, which extracts columns of genes from supplementary tables. Genes are given as human symbols even where the study used another organism, and not in the table's order.

Column: fphys-10-01116.nxml--Genes_name_s
Caption: robust signals of selection detected to date in the Sherpa: EPAS1, EGLN1, and PPARA (**Table 2**)  A summary of genetic adaptations reported in the Sherpa, and replication in other population(s) or speciesACEHIF-laeNOSEPAS13.4 kb Copy Number Deletion-80 kb downstream of EPAS1EGLN1PPARAHYOUI/HMBSEPAS1, EGLN1, DLG1, MARCH8, CDCA7L, HEATR5B, EDAR, ZNF644, TTC24, TMEM247, OXR1, ALDH31NOS1ANGPT1EPAS1, EGLN1, RP11-384F7.2 AC068633.1, ZNF53 2, HLA-DOB1/HLA-DPB1ANKHGRB2Polygeneic Adaptation {Gene subnetworks like the nested integrin associated pathways (i.e., Integrin β-1, Integral α6−β4 and Integrin involved in angiogenesis),CMYB and C-MYC transcription factor pathways}EPAS1, EGLN1.CCDC141,PAPOLA, VRK1, C6orf195, CTBP2, TEX36, EDRF1
Genes (9): ANGPT1 ANKH EPAS1 EGLN1 NOS1 NOS3 GRB2 ACE PPARA
